Paper: PMC7298854
Gene lists read by software from the paper's tables and supplementary files (Rummagene). Names were converted to human gene symbols, whatever the organism studied; row order is not kept.

Column: 13059_2020_2053_MOESM8_ESM.xlsx-Table_S6-Unnamed_2
Caption: splice sites were identified. RTPCR data were available for 93 (4 from literature and **8**)  Additional file 8. Table S6. Transcript-deleterious variants with unusual phenotypic consequences
Genes (9): LRP4 SDCCAG8 PGM1 ARHGAP31 SBDS LARS1 KIF4A VSX2 COG6

Column: 13059_2020_2053_MOESM5_ESM.xlsx-Table_S4-Unnamed_2
Caption: to investigate the contribution of RNA analysis to solving “negative” WES cases, we recruited 1**5**  Additional file 5. Table S4. Full list of negative clinical WES cases and the outcome of their analysis by RNA studies and other tools. ‘A’ indicates a novel gene/novel gene for the condition
Genes (70): ADGRG1 THSD1 VRK1 UNC80 HYAL2 KCTD3 COG6 LMBRD1 PAXBP1 GINS3 CREBRF TRAK1 SLC13A5 PEX19 CRLF1 SLC1A4 SMG9 ECHS1 CTU2 ARL3 PPFIBP1 MFSD11 SCLT1 PERP PRMT7 KCND1 RIC1 ZFAT PERCC1 LRRC34 SRD5A2 ISCA2 ANKS3 LARS2 DGAT1 MED17 SCN1B WNT3A FUT8 BBS2 MICU2 GZF1 MYH11 FBP1 ABCB4 YARS1 KIF12 GRID2 EXOC3L2 ARMC9 BBS1 ADAT3 DCDC2 GOLGA2 NUP214 TANGO2 PHF6 RTTN DIP2C ASNS CLCN7 RXYLT1 SCN9A KIF7 UFC1 TMEM38B STAR DDX11 MYO18B SKIC2

Column: 13059_2020_Article_2053.nxml--Gene
Caption: to investigate the contribution of RNA analysis to solving “negative” WES cases, we recruited **1**  Summary of the negative clinical WES cases and genetic findings. For a full list of cases including negative and previously published, please refer to Additional file 5: Table S4. The symbol “a” indicates a novel gene (no assigned OMIM phenotype) for condition to be reported elsewhereaABCB4ADAT3ANKS3ARL3ARMC9ASNSBBS1CLCN7COG6CREBRFDCDC2DDX11DGAT1DIP2CFUT8GPR56KCND1KCTD3KIF12LMBRD1LRRC34MAP3K14/NIKMFSD11MICU2MYH11MYO18BNUP214PERCC1PERPPEX19PPFIBP1PRMT7RIC1RTTNSCLT1SCN1BSCN3ASCN9ASDCCAG8SKIV2LSRD5A2STARTMEM38BTMEM5TRAK1TRAPPC11UFC1WNT3AYARSZFAT
Genes (49): NUP214 DGAT1 ADAT3 ARL3 MFSD11 DIP2C ANKS3 RIC1 KCTD3 TMEM38B ZFAT SCLT1 MYH11 SDCCAG8 BBS1 SCN3A ARMC9 STAR CREBRF COG6 FUT8 LRRC34 DDX11 UFC1 YARS1 ABCB4 KIF12 WNT3A PERCC1 PEX19 CLCN7 MICU2 PPFIBP1 DCDC2 SRD5A2 SCN1B SCN9A SKIC2 PERP ADGRG1 KCND1 MYO18B LMBRD1 RXYLT1 PRMT7 ASNS TRAK1 TRAPPC11 RTTN

Column: 13059_2020_2053_MOESM9_ESM.xlsx-Table_S7-Table_S7
Caption: that have been empirically tested for their transcript-deleterious effect in this cohort (n = 16**9**)  Additional file 9. Table S7. In silico (using SpliceAI, TraP, S-CAP, and CADD) predictions for all transcript-deleterious variants in this cohort that were empirically tested
Genes (213): SBDS TBC1D32 SCN1B IFT56 KIF4A POMT1 P3H1 TRAPPC12 UBR1 CNKSR1 COL1A1 TCTN1 CDK5RAP2 TMEM138 GUCY2D BCS1L WDPCP APOC2 SETD5 PEX14 ARFGEF2 PEX26 SLC26A4 SLC23A3 ERLIN1 HSPG2 SLC20A2 AKR1E2 ARMC9 CYP27A1 GFPT1 MYH11 TTC21B TULP1 BBS1 DNA2 ATP2B3 PDE6C CC2D2A STAMBP LARS1 HSD17B4 RAB3GAP1 TGM1 TRAK1 DYM DDHD2 PIGT CLCN7 IFT122 ATP11C RTTN UGT1A1 FBN1 PPP1R12B CDH11 GCDH SCN9A DOCK6 IGFBP7 VSX2 POMT2 CHRNG DLAT TMEM231 DLL4 TBCK ECHS1 ETFA DYRK1A STX3 ASNS CASK TPP1 CIT ASCC1 CDH3 HERC1 SLC17A5 PROM1 EYS GLI3 DYNLT2B RELN SLC4A1 ADAM9 AHI1 MERTK CPAP COG6 RBM8A COG5 SLC12A1 CYP27B1 NPHP3 LIFR SLC12A2 PAH BLTP1 METTL23 DNAJC17 ASPM TXNDC15 CERKL SLC13A5 DONSON PRDM5 L1CAM WDR83OS BBS9 FCRL4 TDP2 CA2 SUCO AGK KIF14 NF1 NR2E3 NKX6-3 LTBP2 HGSNAT SLC4A11 ZDHHC9 PDE6B SPART VPS13B ALMS1 BBS7 LRRCC1 TLL1 TNFRSF13B CUL7 MGP DOCK8 DOCK7 MKS1 P4HTM NRP1 SGCA MFSD8 BBIP1 ABCB4 HEXA APC LAMB1 PERCC1 TRAPPC6B METTL5 PEX16 ATP8A2 DCDC2 ABCA4 TMX2 TCTN2 SCLT1 CRPPA COL27A1 PGAP1 PXDN COL7A1 KCTD3 ATM ARHGAP31 FKBP14 SUFU GTF3C3 NUP160 ACBD5 EHBP1L1 KERA WDR73 TMEM237 COL18A1 SIL1 TMEM92 SLC4A4 MECR CNPY3 COL11A1 TMEM107 CREBBP EVC SPARC PXDNL AP1B1 PAX2 DCAF17 SMG9 IFT140 RIC1 IFITM5 ACOX1 PEX19 CLRN1 DGKQ CTSK AEBP1 COL6A2 AGL WWOX HEXB ITGB4 GNPAT RPE65 TTC23 LRP4 BBS4 RNF216 SLCO2A1 CTU2 USH2A NID1 CC2D1A

Column: 13059_2020_2053_MOESM7_ESM.xlsx-Table_S5-Unnamed_1
Caption: clinical reporting, i.e., cases unlikely to have benefited from RNA analysis. TDVs accounted for 22.**7**  Additional file 7. Table S5. The performance comparison results of our RNA-Seq pipeline
Genes (6): PEX19 DONSON CLCN7 POMT2 SPART KCTD3

Column: 13059_2020_2053_MOESM2_ESM.xlsx-Table_S1-Unnamed_1; 13059_2020_2053_MOESM3_ESM.xlsx-Table_S2-Table_S2
Caption: multiplex, i.e., > 1 affected member, respectively. A likely causal variant was identified in **2**  Additional file 2. Table S1. Full listing of the 272 transcript-deleterious variants identified in our cohort. * indicates genes that required more amplification cycles to detect expression
Genes (214): COL18A1 COL11A1 TCTN2 NPHP3 SLC26A4 TMEM92 COL1A1 GFPT1 UGT1A1 RAB3GAP1 TLL1 ACBD5 FCRL4 SLC20A2 TDP2 DYRK1A ASNS SLC4A11 ARHGAP31 DOCK7 ITGB4 CTU2 HSD17B4 VSX2 VPS13B CRPPA LRRCC1 SETD5 TXNDC15 HERC1 TMEM138 BBIP1 BBS1 DGKQ PIGT CNPY3 COG5 ATP8A2 GLI3 LTBP2 RIC1 SIL1 CC2D2A AGK BBS7 PDE6B AGL NR2E3 ALMS1 SGCA AP1B1 ETFA SLCO2A1 KIF14 AKR1E2 DCAF17 ACOX1 RELN DCDC2 MFSD8 WDPCP DNAJC17 SCN1B CDK5RAP2 DLAT SMG9 SLC12A2 DNA2 COG6 DOCK8 KCTD3 FBN1 CLRN1 PERCC1 SLC12A1 COL7A1 DDHD2 AEBP1 MERTK PEX19 SLC23A3 CUL7 RNF216 SPART PROM1 SPARC CLCN7 ERLIN1 NRP1 GNPAT CDH11 L1CAM USH2A IFT140 HGSNAT TPP1 CASK TMX2 CNKSR1 ABCA4 ASPM METTL5 EHBP1L1 SLC4A4 RPE65 NF1 NID1 TRAK1 MKS1 AHI1 BBS9 TCTN1 BCS1L PAH UBR1 PEX26 TRAPPC12 TTC21B METTL23 NKX6-3 POMT2 P3H1 ARFGEF2 ARMC9 RBM8A RTTN CA2 NUP160 PEX16 HSPG2 TBCK DOCK6 HEXA CYP27A1 SLC17A5 GCDH ASCC1 DLL4 EVC STAMBP CHRNG MECR SBDS CDH3 TULP1 MGP CPAP TRAPPC6B LARS1 PEX14 IFT56 LRP4 SUCO APOC2 GUCY2D ECHS1 CYP27B1 COL27A1 LAMB1 GTF3C3 P4HTM BLTP1 TMEM107 SCN9A IGFBP7 ATP11C PRDM5 TNFRSF13B ADAM9 ABCB4 SUFU DONSON ATP2B3 PPP1R12B POMT1 PDE6C WWOX CIT DYNLT2B WDR73 DYM CC2D1A TGM1 PGAP1 SLC13A5 LIFR TTC23 CREBBP WDR83OS STX3 PXDNL KIF4A EYS IFT122 CERKL SCLT1 ZDHHC9 PXDN COL6A2 MYH11 TMEM231 FKBP14 IFITM5 TBC1D32 TMEM237 APC ATM TTN CTSK KERA PAX2 HEXB BBS4 SLC4A1
